Paper: PMC12143192
Gene lists read by software from the paper's tables and supplementary files (Rummagene). Names were converted to human gene symbols, whatever the organism studied; row order is not kept.

Column: JFDS-90-0.nxml-TABLE_1-Experiments; JFDS-90-0.nxml-TABLE_2-Unnamed_0; JFDS-90-0.nxml-TABLE_3-Experiments; JFDS-90-0.nxml-TABLE_4-Experiments
Genes (5): ATP5PF F2 F3 F5 F7
